Paper: PMC8362189
Gene lists read by software from the paper's tables and supplementary files (Rummagene). Names were converted to human gene symbols, whatever the organism studied; row order is not kept.

Column: CEP-48-1171-s006.docx-0-Gene_names_1
Caption: proteins that may interact with circ_GRHPR. The top ten proteins are listed in Table **S1**  Table S1  Click here for additional data file
Genes (9): FBLL1 SPG7 ERH SRRM2 PCBP2 PTBP2 MRPL16 SHROOM3 RPL29
